Paper: PMC7700240
Gene lists read by software from the paper's tables and supplementary files (Rummagene). Names were converted to human gene symbols, whatever the organism studied; row order is not kept.

Column: animals-10-02183.nxml--Terms
Caption: jejunal tissues; the results from the correlation analyses are listed in Table 5 and **Table 6**  Correlation analysis of genes and phenotypes in the jejuna of newborn lambs supplemented with folic acid during maternal gestationR (p)BCLEGFMGAMPEPT1SLC2A2BAXGLP2RIGF1LCTSGLT1SISLC2A5
Genes (11): SLC5A1, SLC2A5, GLP2R, EGF, IGF1, SLC15A1, MGAM, LCT, SLC2A2, BAX, SI
